Paper: PMC13753672 (part 19 of 61)
Source: Rummagene, which extracts columns of genes from supplementary tables. Genes are given as human symbols even where the study used another organism, and not in the table's order.

Column: PTR-40-6154-s001.xlsx-Sheet1-Unnamed_48
Genes (1837): SDCBP2, SACK1H, CHD1L, SLC35E4, FAM50A, PSMD9, PCTP, ATP1A1, SMYD3, PTGR1, CRYAB, MED18, CHCHD1, SCG5, RFC3, BPNT1, TONSL, DHX32, ATG2A, TMEM203, HVCN1, SNX8, CPM, POLR1A, TXNRD1, HTRA1, FLCN, MTLN, TOMM20, GUSB, ITGA7, SARM1, EEF1AKMT1, MTA2, PDF, PPA1, HSPB2, DGAT2, TYMP, CDC37, BYSL, POLR2H, CLTB, EFCAB6, SHTN1, PARVG, DNLZ, PTRH1, DCST1, MAP1LC3B, UQCRQ, HSD17B4, RAP1GAP2, E2F2, P2RY2, ARF6, GEMIN7, METTL13, ATP6V1H, TNS4, GDPGP1, CTSK, KRT14, POLR1C, MRPL22, HDHD5, GCSH, TRAIP, ENDOG, SLC5A6, DIPK1B, MMP3, MAP2K3, ETFB, SEC61B, HDDC3, LIPE, EEF1AKMT4, RCC1, QPCTL, SMOX, RBBP4, RHEBL1, PKP3, GCLC, PUSL1, CPT1A, ATG101, TNFRSF12A, DUS1L, PLEKHM2, ZC3H10, IBA57, KATNB1, SLC39A11, ITGB7, CTSB, COL14A1, HSD3B7, AVPI1, ARHGEF10L, PARD6A, USP39, ATP6AP1, ADCK5, PIK3R5, EIF1, UTP4, PRPF19, PIGO, SLC25A26, CTSZ, SPAG4, MRPL38, PRUNE1, GSS, B3GALT6, MRPS18A, CLPTM1, MRPL41, UBE2T, CMSS1, GPR137, ATF6B, AP5B1, RAB24, ABHD12, CLBA1, STN1, BATF3, MECR, PAK1IP1, DNA2, GRHL2, LRRC41, SLPI, NUDT6, ABCF2, OGG1, NDUFAF3, EIF2B4, ALS2, FLYWCH1, PSMD4, ORAI1, HSPA1A, PIN1, SLC25A44, FEN1, TUSC2, MYRFL, GET4, TSEN54, NUCB1, NEURL3, IMP4, UBE2G2, FITM2, TMEM14C, CIAO1, EXOSC4, PLAUR, POLR2C, GRN, IMP3, ACKR2, H2AJ, SF3B4, NTMT1, CERCAM, SGF29, POLR3E, TNFAIP2, MRPS30, BDKRB1, UFSP1, SLC46A1, TMEM214, COX10, ATF3, SLC25A19, BOD1, POLDIP2, GAK, MRPL16, MED24, CENPW, ATP6V0A2, ICA1, PCNA, LVRN, LRRC24, SLC12A9, RUVBL2, AIP, CISD1, PDHB, NDUFS6, DDIT4, PPP1R11, PNKP, ACADS, OSGIN1, LRRC27, PRR7, UQCRFS1, SLC61A1, ELP5, TMEM179, AEN, CDC6, EEPD1, PEX6, TUFM, MED22, MRPL28, BRF2, STX1A, MED8, KLHL41, SGK1, MICU1, CCL2, TBCD, UFC1, CCDC183, NSMCE1, H3C15, PNPLA6, TINF2, RPS6KA1, IL4R, HAP1, TAF10, RBM38, ABHD8, ASGR1, POR, RNF43, SDF2L1, LRRC14B, ERCC8, TTLL1, PES1, GTF2H5, POMGNT1, SLC19A1, PHB1, MRGPRE, NT5C, TPSB2, SUMF2, OPN3, QDPR, PSMB7, MCAT, STIP1, PRDX1, PRPF31, SPG21, SELP, MRPS18B, DGCR6, ZKSCAN5, PRXL2A, RAN, KRT6A, NOL6, SLC25A20, CLPB, CTNNBL1, PIGV, PGAM5, RECQL4, EIF3G, NDUFB9, EHD1, TWIST2, RANGAP1, ZNHIT3, MFSD1, MIEF2, TPGS1, MRM3, TEX264, UTP23, MEP1A, CREG1, TSEN2, RNASEH2C, TSSC4, LRRC14, SLC52A2, NELFE, ABCD4, HAGH, PEF1, GCN1, CCDC87, JAGN1, PIAS4, ATP5F1B, MTFP1, NTF4, EPHA2, FBXL6, CCDC124, TREML4, RELL2, GPX4, MSMP, C1QBP, SUMF1, PSMC5, PACC1, ABR, ATG4B, RBM42, IFI30, AMHR2, TOMM22, NDUFS7, ENTPD6, PGD, MRPL53, HSPA1B, LAT2, SURF6, IFT22, FOXRED1, TUBD1, WDR73, IL12RB1, TMEM185B, RAB31, YIPF1, COQ6, FASTKD3, TNFRSF9, NAT9, NOP16, SEC13, GCDH, CDK9, MTHFD1, UPP1, LAMC3, TMEM109, DPCD, CREB3, ZNHIT2, SLC8B1, INPP5D, HMOX1, SGPL1, PSMA2, MCRS1, MEA1, CCDC106, DDX56, DNAH6, HSPBAP1, AQP8, THAP7, INTS5, ATG14, TIMELESS, ERCC3, DDX39B, ZNF697, NUP50, CARD14, ZWINT, SRXN1, EIF2B5, WNT9A, HGSNAT, DDX24, GPANK1, SNX11, MON1A, GALNT10, DNAJC11, HIF1AN, TIMM13, TRNP1, MAD2L1BP, ANKRD33B, EIF4A3, SDHD, MYDGF, SLC6A7, ADPRS, PSMD5, DUSP4, INTS1, KBTBD4, CSTB, SCAND1, JMJD4, RRN3, MRPS21, TFIP11, CPSF1, PRKRIP1, DEPDC7, LENG9, H2AC18, RAB5IF, EXOSC2, ARV1, MVD, SQSTM1, GADD45G, WDR24, PSMB5, KAT2A, PNPLA2, AP1S1, ECSIT, ADPRM, NDUFA2, NR1D1, ADGRA1, HEXB, RHPN2, SLC47A1, RNH1, UQCRC1, NAA80, CD14, SLA, OGDH, MARCHF10, NGRN, ALKBH2, VPS53, NOL9, WDR81, PDE1B, TXNL4A, DMAP1, PSMD2, NFS1, PARL, PPAN, PELO, HDAC6, PPIE, POLR1E, SUDS3, MCF2L, DCTPP1, PINK1, CDC45, ALKBH7, ST6GALNAC4, BAD, ORMDL3, VPS16, GRPEL1, RNF181, ABTB1, AQP3, TPST2, SLC33A2, FBXL15, TWF2, KCNAB2, NOC4L, PDE2A, NOTCH4, MRPS26, CNDP2, WDR54, GTF2F2, BID, CYB561D2, SLC39A4, SHANK2, UCK1, FOXF2, ZFHX2, NUDT9, MPC2, CLTA, TM2D3, SCO2, MFSD12, PRSS16, MRPL34, SLC48A1, POLD1, UROD, PDK4, POMP, RNF183, PHLDA1, PLBD2, TMEM192, BPGM, TMEM120A, MRM2, ANKRD66, SLC10A3, TUBA4A, FUCA1, HYAL1, MED28, BAP1, CIAPIN1, GSTO1, NGF, ATP6V1G1, MAP1LC3A, PSMD8, NOMO1, TRADD, HECTD3, TWNK, SCAMP3, KRT76, NPC1, CASTOR2, FAM221B, ABCC2, NPHP4, SRPX2, RETREG2, SLC39A6, FBXW8, LAPTM4B, PPP5C, DNAJB13, AMPD3, DHRS7B, ZDHHC16, GNMT, CLPTM1L, FGD3, PSMA5, LAMTOR5, PSMD7, TEX2, DTYMK, RNASEK, PRADC1, SNRPA1, SEMA3G, PSMB6, MAOA, MRPS11, MED10, SLC39A7, PPP1R3E, NDUFB1, PARD6B, PLCD4, COMMD2, EMC8, AAR2, CD63, HYOU1, CRELD2, VPS26C, NUDCD3, AKT1S1, MPI, RIOX1, CHCHD4, UQCC1, WDR74, FIZ1, CBR1, NDUFA10, VPS18, PLIN4, AAMP, GFUS, CPSF4, UQCC2, HELQ, TAMM41, TXNDC2, ALAD, VMP1, CTU1, UNC45B, SSNA1, LEMD2, PSMD3, SAYSD1, BLOC1S4, MUL1, ATP5ME, PWP2, QRSL1, ASB4, MEAK7, TSPAN5, DHPS, ASL, HAVCR2, RRP36, CLN8, ETS2, YBEY, TIMM10, LPIN2, TRAPPC2L, CDCA5, GP5, CD9, PRKAR1B, MRPL20, PSMA3, HDAC5, TGM3, ADSS1, H2AZ1, RANBP3, DPH1, DERPC, ESD, SHQ1, GTPBP1, SHMT1, PPCS, PYM1, HRAS, AMFR, DNAJB1, TMEM147, PEX11A, SGSM3, GBA1, SQOR, PVR, NEU1, YARS2, LAMTOR1, GTPBP6, PGPEP1, RHOD, ID3, NUDT8, GPATCH3, HAUS4, ASTN2, ARL6IP4, CFAP74, METTL22, VAC14, THOP1, ISYNA1, BAX, RETREG3, ARC, SLC22A5, CNBD2, AIF1L, ME2, UBTD1, XDH, GFOD2, LMNB2, NLE1, GPR84, LGALS3, MAFK, SMG8, GPRC5D, MCM10, DDX49, XAB2, MFSD11, B4GALT7, AFG3L2, SLC3A2, CFAP410, SLC67A2, TRIM28, NOP2, PRMT6, TMEM208, SLC66A1, DNAAF2, PRDX6, IGHMBP2, NAGPA, PSMB3, URM1, RAB15, GNPTG, L3MBTL2, RPAIN, TIGIT, WDR62, RAD9A, DYRK3, CCNF, COMTD1, RRAD, TMC6, GSTM3, PCBP1, GALR2, MRPS28, ABTB2, EPPK1, ANKRD9, BNIP5, CCDC30, LAMC2, CNGA3, TNNI3K, AVEN, ATAD3A, UQCC3, ATP6V1F, MPP1, KRT5, RIPK3, LRRC59, MMD, GLUL, BUD31, WBP2, PLEKHH1, FSD1, MCM7, SCRIB, ANKS1A, VWA1, SPSB2, ZSWIM4, PUF60, DEDD2, FOSL1, PPP1R15A, PEPD, WTIP, UMPS, PPIP5K1, DDX39A, CAD, CFAP184, CLCN7, ACADL, SAP30L, OGDHL, GFER, GOT2, ZBTB40, FAIM2, CTNS, SCARB1, PLPP2, GPC1, GNPDA1, GABARAPL2, MTIF3, PET100, GIPC2, CADM4, SPRING1, SAC3D1, NIF3L1, LYSET, DDRGK1, SLC26A6, SERPINE1, HEXA, ADPRH, SMCR8, TXNRD3, CCDC85B, ADSL, SLC35F6, RPN1, PSCA, MMP10, FHDC1, COASY, PANX1, ATP8B3, ZPR1, IRS2, DIPK1C, PUS1, SHLD1, POLR2A, BUD23, VPS33A, FEM1A, IRAK2, NOS2, CC2D1A, SMYD4, BOLA1, BAMBI, SPTBN4, PABPC1L, PRSS36, BAG3, CHAF1A, DRC9, INSL6, ELAC2, ZBTB48, ZMAT5, DDX41, REX1BD, PAM16, TMEM158, UPK1A, POLE4, LETM1, RPP21, CCT3, TBL3, MPZL3, RAP1GAP, MCTS2, TBCB, PRPF4, LRP8, TRIM63, DNAJC12, P2RX7, NME6, FASTKD4, ATP9A, CSF1R, DMAC2, ACOX1, AGRP, SDF4, NUP62, SNRPD2, WDR18, CRACR2B, PLK3, FAM53A, TEAD4, CYTH2, TRMT2A, POLG, CHAF1B, GSTA4, ANGPT2, MED29, SMU1, CDPF1, PSMA6, ME1, CD93, MRPS23, LGR6, NYX, NEURL2, ABI3, WASHC1, NUDT15, HIGD2A, LOXL4, PRMT1, ZXDA, RABAC1, FARSA, RND1, LMNTD1, MAP3K11, ZMYND19, GSTA5, SRGAP1, TRUB2, MRPS6, ACOT13, KRT8, PDCD2, RAB34, GTF2H4, PSMC2, POLRMT, DNAAF19, TRAF2, MOK, GRK1, DNASE2, CCDC107, DDX31, RAB43, MRPL55, NECTIN1, ID1, TARBP2, ATP5MC3, GSTO2, TAGAP, FOLR1, TMEM38A, POLR2F, DEF8, PDHX, RELT, DNAAF5, MAFF, DNAJB2, EDC3, GPRC5A, NUP93, MTG2, CFAP298, CGREF1, TMEM132A, ZFAND2A, OLFM1, COMMD9, FAHD1, ABCB6, SLC35E3, TRIM27, CNKSR1, RPS27L, MRPL45, B3GNT3, UBAC2, CNPY3, GPS1, PTGS2, SPR, BBLN, LCMT2, SEC23B, CDK2AP2, LSM1, CPTP, SLC6A8, ATOX1, DDX54, TRMT6, GSTP1, RCC1L, POLR2I, DUSP2, ACADVL, SGTA, VGF, ACTL6A, EEF1A2, SWSAP1, WRAP53, VAT1, MRI1, SLC20A1, URB1, TNFSF9, MROH1, SERGEF, IL4I1, GSTM1, OAZ1, TINAGL1, GALNT11, GJB4, CCDC86, NINJ1, SLC25A1, TRAF1, TAFA5, AP5Z1, PPP1R10, PEBP1, SLC45A3, PSMB2, ADRM1, SLC25A25, CYSTM1, DDX28, TTLL12, APEX1, FRMD8, IL36G, TOMM5, SREBF1, APBA3, MOB2, ALKBH4, GPN2, POLR2L, TECTA, HRH1, IL1A, NDUFAF6, DPH3, FBXO6, PATL2, SLC16A5, TRIM45, NUDT1, DNPH1, DAPK3, GSR, MED17, GRAP, IL16, ATIC, POP7, FBL, GNS, NR1H3, DVL2, PTPRN, BRAP, ATP13A4, PSMD13, ATP1B3, CCNO, HTATIP2, AXIN1, TOR2A, ASIC1, ATP6V1C1, FMNL3, LYPD6B, GEMIN4, POLR1D, EOLA1, TRIR, OVCA2, CTDP1, DOLK, MVB12A, PHF5A, ALAS1, RHPN1, S100A3, MDH2, ATP13A2, DUSP1, ITGB1BP1, GLMP, ATP6V0E2, MRPL44, XYLB, FXR2, PPT2, DNTTIP1, ANGPTL4, RAB1B, WRNIP1, NFKBIL1, OMP, NELFCD, DCAF15, MYOM2, FBXO2, ATP6V0B, TMUB1, VPS11, CHPF2, ARFGAP2, OXLD1, SYF2, NKAIN1, DAGLB, NR1I3, RFC4, DHX37, ZMYND10, PGP, NDUFA11, GORASP1, MTX1, MYL6B, TIGAR, COX5A, SAT1, CSRNP1, USP19, ZBTB3, HSPH1, RBFA, MCM2, AUNIP, SMPD1, GALM, RENBP, GRWD1, ZBTB39, SPG7, NDUFB2, UNG, EFNA1, MPG, ANGEL1, PRMT7, ANAPC7, LAMP1, RCE1, HMGCS2, DUSP9, GLA, CRAT, POP5, IL33R, POLR2G, SLC20A2, LZIC, CD72, LBHD1, CRY1, TALDO1, FAM220A, SPSB3, NXT1, DDX23, EMC6, NDUFB8, KTI12, BAG1, ABT1, HGH1, EIF3B, RPTOR, INO80B, GLDC, TFPT, ARMC6, CCT7, MIGA2, MRPL12, AARS1, TESMIN, SLC25A38, KEAP1, TMEM80, OBSCN, TMEM202, AFG2B, OSER1, MCM5, RASGEF1B, PDRG1, ASB6, KLC4, RAMP3, NDUFS2, USP5, PARS2, PTGS1, PARVB, VWF, BRI3, MYBBP1A, RTF2, HDHD3, SEMA4D, SPNS1, PROCR, CYP26B1, PPP1R14B, CYC1, ARHGAP44, APOE, VCP, PRICKLE4, MOCOS, GPN1, PSMD11, POLR2E, SUCLG1, MRPL36, TUT1, MCRIP2, LAYN, TMEM101, GGA2, EIF2B2, AQP5, RPUSD1, ID2, CLDN15, FCSK, CYP2U1, EIF3D, MRTO4, SLC25A10, POLR2J, RDH13, MAPKAPK2, DIABLO, NME1, PTCD1, MCM3, PHLDA3, ETV4, PIM3, HYAL2, TIMM8B, MRPL3, SNX17, SNTA1, UBL7, PPM1F, VRK3, PTPN5, SLC35B2, ITPRIP, DHX35, TMEM160, ARHGAP22, WFIKKN2, TCIRG1, INTS3, IER5, PPP6R1, PSMB4, CARD19, COMMD5, EIF6, ALOXE3, HTRA2, PRKCSH, NEDD8, SNRPB, NDUFA8, DPH2, NUBP2, TRIM29, PEX16, RBM19, EIF1AD, UQCC5, PSMA7, SLC35B1, HMGCL, HEATR1, CNPPD1, ADCK1, HOOK2, CXCL1, TOR4A, PRTG, ALG1, SLC25A5, STOM, HS1BP3, TBC1D2, SMG5, MYLK2, CEBPB, AMIGO1, DPP7, TESK1, NOP9, VMA12, OGFOD2, PLEKHO1, TMX2, USP20, CD300A, DPM3, FAM180A, APRT, PSMB1, SLC15A4, NOA1, NAV2, MAP3K10, TSFM, GRHL1, CD320, DNMT3L, MANBA, SMDT1, SEMA6B, RMI2, PSMG3, RND2, RTN4IP1, H4C1, TOR1A, COMMD4, RPLP2, DHX8, MRPL11, TRMT44, STUB1, CENPS, SNRNP40, CCNE1, GET3, PFDN6, PSENEN, GNA14, ENTPD5, FKBP4, UBR4, RDM1, NRDE2, UAP1L1, RPUSD3, NFKBIB, ABCC4, NIPAL3, TIMM50, RXRB, RPP14, SERPINA9, IRF2BP1, CTU2, CCDC137, PITHD1, PTTG1IP, SLC27A4, UBE2O, SAE1, FDX2, TAF6L, ATG4D, PITPNM2, SNRNP25, PHF23, SHKBP1, NOB1, PSAP, DPM2, TRAPPC5, SLC11A1, C8G, MAP2K2, TBC1D17, UVRAG, GDE1, UBC, GSTA3, UBB, LRWD1, CST3, GADD45GIP1, FIS1, SNX15, ACAA2, SEPTIN1, DUSP3, SCARB2, THOC6, CDT1, WIPI2, ATP23, DHODH, PLD3, SDHB, SNF8, CREB3L3, VPS51, BRMS1, RNF40, EGFLAM, MRPL57, SLC25A33, E2F1, GTF3C5, LRRC8D, CFAP161, MC3R, LIPA, RUVBL1, SEMA7A, ISL2, PSMC3, SLC35H1, NDUFA9, EXOC3L4, MREG, EGLN2, STRIP1, PITPNM1, SERPINA11, PAFAH2, PYCR2, NRXN2, TMEM141, PLEKHB2, TAS1R1, KAT8, CAPN10, ENKD1, ELOF1, ADAT3, TOM1, ZDHHC18, AHSA1, NDUFB6, NME3, F8A1, HYAL3, GNB1L, CUEDC2, TDRP, B9D2, LRRC73, CCL8, COL7A1, EIPR1, MRPL14, ALDH9A1, NCKIPSD, GALC, HILPDA, DHDDS, NDUFS3, AAGAB, ZC3HC1, ABCF3, MCM6, LRP10, CSF3, CXXC1, SLC16A10, SNAP47, RHOBTB2, NUDT16L1, MRPL10, VPS37B, ZFYVE26, UBAP1, SERPINI1, CCDC116, ELFN1, TYW1, BCKDHA, HSPBP1, CHPF, H4C8, WFDC3, NOC2L, SLCO4A1, CLP1, TATDN2, HMGA1, PTGES2, OTUD3, CLUH, RPP25L, THOC5, FMC1, SYN1, PLEKHM1, ORC1, COG8, NPRL2, ZFTRAF1, METTL26, BLOC1S3, RPA2, NHP2, GPAT3, NHEJ1, SLC4A8, ATP8A2, GSDME, TLCD2, MFSD6, CTSL, TMED1, SIRAL1, RRP12, DDX27, NR2F6, BRD2, SLX9, APEH, GAREM2, AOPEP, ZFPM1, BIN1, KAT14, PI4KB, H2BC12, THEM6, FGFR1, OIT3, HRCT1, KLC2, DHX38, TRMT61A, IFRD2, PADI2, ACSBG1, EXOG, TMEM79, ALYREF, MOCS3, CHEK2, UNC45A, LAMTOR4, SRRT, RNASEH2A, HAGHL, NAPA, CSRNP2, ISCU, DCTN3, CD68, DUSP28, CD300LB, PLIN2, SLC16A13, MCOLN1, NFATC2IP, SNAPC2, FANCG, JRK, KLF11, MOAP1, FTH1, HSPA4L, CCDC22, SMIM26, RAB37, HMGXB3, TBCC, NDUFC1, ARFGEF2, PRRG4, GSTA2, COA7, PLET1, ZNF394, PSMA1, GEMIN5, NSMCE4A, CLPP, PTGDS, CDH24, MRPS12, MAST1, RETSAT, PPP1R16A, GUK1, RITA1, PLIN3, LIMK1, ALPI, CHCHD2, NDUFAF8, YKT6, ATP6V1B2, DHRS3, UCP2, NOP10, ATG16L1, NR2C2AP, CCDC51, GTPBP3, KLK10, BLVRB, GPR19, ARHGAP45, KRT16, RPA1, GDPD1, COX19, NDUFV1, UNC119B, RAB20, VPS35L, IER3, CIB1, PFKFB4, RPL7L1, GNL1, M1AP, SLC40A1, NPAS1, LMTK2, MYO16, SCYL1, TIGD3, TEDC2, SEPHS2, SOD1, DET1, CITED1, MRPL4, FGF21, CIAO3, SPRYD4, ERAL1, ACY1, CUTA, TIMM29, TYW2, TCTA, PSMC1, COG1, RAB29, TACO1, WDR5, DHX30, HOMER3, SF3B5, DAND5, CYB5A, CTSA, TRMO, ATP6V0C, PDCD2L, ZDHHC14, PIP4K2C, PRKAG1, NGEF, CHTF18, MRPL2, THAP4, POLA2, GSTA1, ACOD1, MRPL17, GCLM, CD151, SSC4D, MLKL, MAD2L2, FUCA2, NUDT22, DRG1, NCBP1, MED27, MIEN1, ATP6V0D1, ATP5F1E, NIP7, KLHDC4, PXMP2, ITPA, HPDL, ITPRIPL2, DHRS13, TMEM177, RRP9, LRRC47, SPAAR, WDR89, CBR3, ZNRD2, ESS2, PLB1, MRPL46, GALNT15, GRTP1, AARSD1, SBK1, MYD88, SRP14, EXOC8, KCNJ14, ORAI2, STOML2, COPS6, PHF1, GAA, EXOSC5, DTX2, KMT2D, SETD6, SLC66A2, TIMM22, SART3, MRPS7, MARS1, GLRX5, RPS19BP1, MRPS34, HAUS8, MINDY1, MRPL58, SLC15A3, AARS2, RAE1, FBXO24, YRDC, CCDC92, TOR1B, POLR1B, WDR55, NQO1, TXN2, BOP1, RBM15B, HLF, LCP1, FTL, NGDN, GCH1, PPP1R35, COX14, LGMN, PPM1G, UQCR10, PMM1, ERH, MUS81, HSPE1, BOLA2, COPRS, SMIM12, FAM174C, COPS7B, ABHD1, TMC8, CTSD, PSMC4, CCL7, LIF, ATP1A3, WHAMM, DGKZ, SYNGR1, PIM1, SENP3, TCF23, WDR93, DUSP12, CYP1A1, BLOC1S2, BRME1, SLC1A2, WDR46, EME2, ITGB2, ECH1, SORD, KANSL2, ZSCAN25, LARS2, HSPB8, ZBTB17, DHX34, MRPL43, DNAJA4, TYRO3, SNIP1, EID2, NMT1, TMEM238, EFTUD2, DGCR8, EMILIN2, CDC34, MLX, MRPS24, INPPL1, AMDHD2, TCF19, B3GALT4, PDPN, TOMM40, NUBP1, RCAN1, TEDC1, TAF1C, RBKS, PLA2G6, GABARAPL1, SLC38A7, DDT, POLR3A, U2AF1, ETHE1, SLC22A23, ROM1, XPNPEP1, ABHD6, THTPA, SLC16A11, BDKRB2, JMJD7, ACTR5, VASH2, KLK6, SSTR5, ALDH3A1, MTFR1L, CALR3, AP2A1, PRR13, ADGRF5, PHOSPHO1, PHETA1, NPLOC4, FDXR, CAT, PYGM, AP2S1, MARK1, DOHH, KLHL21, MTARC2, ATG9B, ARRDC2, SIN3B, IL18RAP, ABHD4, TSR3, INTS11, SERP2, FRAT2, CDK5, ASF1B, HSDL1, PRPSAP1, HMCES, TOMM40L, OXTR, ZSWIM7, TBC1D10A, PYCR3, EPB41, TUBG1, MAF1, SLC38A12, GDNF, SDHAF1, ASPSCR1, WRAP73, CATSPERD, FGFBP1, RMND5B, APEX2, MPV17L2, CNNM2, SART1, DMTN

Column: PTR-40-6154-s001.xlsx-Sheet1-Unnamed_50
Genes (907): ESD, ZFAND2A, PROCR, MADD, FGFR1, MRPL45, AQP5, TUBD1, FBXO6, NUDT6, PITPNM2, PRICKLE4, RDH13, TIGIT, ADGRF5, CCDC124, HSPB8, RNASEH2C, ORAI2, SLC16A10, CD93, KLK10, KLK6, TBL3, GALNT15, RANGAP1, TIMM10, TIMELESS, BAALC, MPV17L2, COQ6, CSRNP1, ATP13A4, ISL2, CRYAB, TYRO3, HAGH, IER5, TSSC4, ACADL, DLK2, SMDT1, BRF2, GALNT11, CMC2, CCDC3, PSMB8, KRT8, CFAP161, TWIST2, GRN, KMT2D, NEURL2, TOR4A, NME1, WFDC3, NOP9, SLC46A1, LRWD1, SNRPB, ID3, FTH1, GJC2, SLC16A13, ASGR1, DMKN, EMILIN2, GIPC2, PLXDC1, SMYD3, HRCT1, TMEM229B, RND1, PITPNC1, ETHE1, TNFRSF1B, SLC2A6, MAD2L2, EEPD1, CNDP2, EPHX1, MRPS18A, PLET1, NTN1, SORCS2, BNIP5, NEU1, DAND5, SQOR, DUSP28, XDH, SCO2, DDX28, NAGPA, GUK1, LRRC8D, SLA, UAP1L1, SLC33A2, RND2, RBKS, GCLM, MRM3, FAIM2, TYK2, SLPI, CHTF18, RTN4IP1, MFSD6, TMEM160, THBS2, LIF, BST2, SMOX, GPX4, SLC47A1, ZBTB17, VPS18, ABCF3, PLBD2, DUSP2, GFI1B, MTFP1, NDUFA9, AARSD1, FMNL3, TOM1, ALPL, FRYL, SSTR5, SLC22A23, POP7, MUS81, DNASE2, HSPA1A, PRRG4, ANAPC7, CCNO, TAF6L, HPDL, SEPHS2, MIMS2, TAS1R1, UVRAG, MCRS1, YIPF2, IL36G, NPAS1, ARC, CIAPIN1, S100A3, TMEM119, GET3, TMEM38A, UFSP1, SAA1, CTSZ, CHAF1B, HIP1, DNAAF5, MMP10, MRPL2, WFIKKN2, CDC6, TREML4, HSPH1, TNFRSF9, PSMA5, ALDH16A1, UBE2T, IFI30, ITGA10, BLVRB, LVRN, TINAGL1, PUS1, ENHO, CLCN7, HAVCR2, CREB3L3, IRS2, ADAMTS7, LRRC4B, RBM38, MED24, IL33R, MANBA, FRAT2, SNTA1, PLB1, MFSD12, PADI2, ANKRD9, CDC34, TWNK, MCAT, SRPX2, MC3R, RDM1, POMP, DRC9, MRPL34, NEURL3, GFER, ANGEL1, ARFGAP2, ASB4, ABR, CCL7, MAOA, IBA57, KANSL2, NHEJ1, POLRMT, POLD1, NUDT9, PRSS16, H4C8, ADCK5, NTF4, MCM2, USP5, GSTO2, CYP26B1, CAMK2A, ZXDA, LRRC24, PSMB4, RECQL4, NUDT22, MAMDC2, SPNS1, SPSB2, ATP6V0B, PTGS2, SUMF1, PHF5A, TNS4, VAT1, TUBA4A, HIGD2A, FBXL15, EPHX2, HOMER3, COMTD1, PHLDA1, ANKRD33B, GRTP1, OAZ1, ZKSCAN5, ZC3HC1, PRDX1, FHDC1, POLR2L, KLHL21, HAP1, ENDOG, ECH1, GLA, TYW1, PSMD4, UQCC5, FGD3, IKBKG, MRPS24, TTC39C, GLUL, CCL8, IL1A, THOC6, CDK2AP2, MAPKAPK2, SLC10A3, AMIGO1, BCKDHA, ABCC3, HSPBP1, FEN1, UPK3BL1, NUBP1, NUBP2, MED28, ABCF2, CASTOR2, OLFM1, TCF23, ASIC1, TK1, UROD, GCH1, COPRS, HAUS4, ZSWIM7, NELFCD, BOD1, VSIR, NDUFA2, DOLK, GALC, MCM7, PDCD2L, SLC52A2, PXMP2, POLR2I, HEY1, HMGCS2, GSTO1, MFSD11, TIMM50, DNMT3L, FUCA1, RAPGEF5, SLC43A2, PSMB7, SPTBN4, COX14, LIPE, GPC1, DYRK3, PATL2, PSMC4, EEF1AKMT4, PGD, AVPI1, AMPD3, PNPLA7, DIPK1C, AAR2, NCBP1, C8G, NYX, GREB1, MUL1, GSTP1, VPS11, SOCS1, SSNA1, RASGEF1B, FER1L6, PSMG3, TRAPPC2L, VNN1, CTSW, TLCD2, PDK4, DDT, CCL2, RAB5IF, MYRFL, CD300LB, FSD1, IL16, TMEM147, PSMC5, ATP5F1E, ALG1, PKD1L1, ITGB2, GTF3C5, RAB37, CRELD2, GPATCH3, MGST1, RPS19, PSMB10, ISYNA1, CCDC87, MCF2L, MPI, CBR3, TMEM14C, RNF43, ALYREF, SLC25A1, NOS2, ITPA, SLC38A7, CADM4, SELP, RITA1, DOHH, FOSL1, M1AP, RHEBL1, MIEN1, PTGDS, IL18RAP, PSAP, GLMP, TESMIN, NUP93, UNC45A, BDKRB2, HMGCL, RHOD, ACAA2, CD63, COMMD4, SERPINI1, CDPF1, LAYN, DDX41, ARHGAP22, GDPD1, FAM174C, CIB1, PMM1, HSPB2, COX5A, PSMA7, CD68, PLD3, SLC20A1, TPSB2, FBXO2, CENPS, CTSA, UQCC2, MRPL44, UBR4, AUNIP, GABARAPL2, ADRM1, MREG, ADPRH, PRDX6, FAM180A, BPGM, AEN, LCMT2, MON1A, ITPRIPL2, PSMD2, CLBA1, RAP1GAP, DUSP3, IL4R, FCSK, RPN1, UPP1, VPS35L, ZNF394, ATP6V0E2, HEXA, PRTG, TRAF1, SGSM3, KLC4, SRXN1, DHRS3, NIP7, LAMC2, PCDHA9, JRK, GRPEL1, SHKBP1, SERP2, EIF2B5, SLC40A1, AOPEP, PEPD, NPLOC4, LIPA, MYO16, POLR2H, NSMCE1, VWF, PTGES2, DEF8, DNAAF19, SERPINA9, CD14, FUCA2, ACSBG1, EXTL3, PPARG, OGDHL, PTGS1, MFGE8, VMA12, MRGPRE, FLCN, TMEM202, SAA2, SBK1, MINDY1, RETREG2, CSF1R, SYNGR1, RAB42, FTL, CEMIP, CPT1A, CDH24, ANGPT2, PPCS, KLF11, MTARC2, RORC, PRR7, GSTM3, SLC6A7, ITGB7, MCM3, AQP3, SWSAP1, PABPC1L, GGA2, PSMC3, BDH2, ACOT13, GRAP, SLC25A33, TMEM80, CCDC85B, PRKAR1B, NAT9, ID2, AOC1, SLC27A4, DUSP1, BCAR3, MRPS7, PDE1B, SLC39A4, PSMD13, UFC1, POLR2F, LRRC14B, PNPLA6, H4C1, ZFPM1, FRMD8, ETFB, AGT, NDUFV1, PEBP1, B3GALT6, UQCR10, ARHGAP44, CD300A, KRT76, PSCA, WDR81, PSMB6, ATG9B, GTF2H4, MRM2, RBM19, UCP2, ELFN1, B3GNT3, GCLC, TOMM40L, PTPRN, TMEM203, SORD, GALM, MRPS6, MRPS12, MOCOS, POR, PPIP5K1, OSER1, GUSB, EIF6, BFSP1, HYOU1, NWD1, KIFC3, DUSP4, ST6GAL1, SQSTM1, SUMF2, SLC15A3, CHD1L, ZDHHC14, SLC20A2, DPT, ABHD4, GDNF, DNAH6, LETM1, SLC22A5, MRPL12, NECTIN1, SNRNP40, RPS19BP1, CIAO3, COMMD9, GRHL1, WDR93, KHK, EEF1A2, STRA6, PSMB3, GNA14, HRH1, DLGAP1, PTRH1, HLF, TAFA5, TNNT2, OGFOD3, A4GALT, MCM5, SPR, ACKR2, SEMA6B, SLC16A5, SRP14, NRXN2, ACADVL, ATP9A, SERPINE1, EPB41, ADCY7, DEPDC7, PKP3, LRP4, SPAAR, CEBPB, ATP6V1B2, AP1S1, MROH1, IFIT3, SSC4D, NXT1, SCRN2, FGFBP1, HHATL, MED29, RAB15, H2BC12, OBSCN, RHPN1, RNASEH2A, ISG15, GSDME, SNCG, ACOD1, CYB5A, DPP7, RPA1, RFC4, GSTA3, TEDC2, CUTC, TECTA, ALDH3A1, TRIM63, PSMC2, TGM3, GSDMD, SCG5, MBP, VGF, SIN3B, ALS2, SYN1, SMIM12, DNAJB13, GALR2, GAA, SLC5A6, MICU1, CHCHD2, ID1, CNBD2, ENTPD5, DDRGK1, GABARAPL1, PAFAH2, H2AJ, FOXF2, TBC1D2, QRSL1, MFSD1, FBXO24, PNKD, LTBP1, KRT5, IER3, XYLB, H3C15, CCDC22, TIMM13, SOD1, EPPK1, MCM10, INTS11, ISCU, CYFIP2, COX19, HDAC5, PHB1, NDUFB2, NOTCH4, IL12RB1, CTSD, DDX39A, GPR84, SHTN1, NUDT1, AIP, BOLA1, RAB20, RETSAT, ATP8B3, RPP14, POP5, PGAM2, DNPH1, GPN2, UBC, SDHB, PIK3R5, HOOK2, SHANK2, ICA1, SLCO4A1, L3MBTL2, PNPLA2, TXNRD1, GNPDA1, GPR19, FEM1A, SLC8B1, ALDH9A1, PEX11A, MRPL16, PARS2, THEM6, SCARB1, GSTM1, SLC35E3, MYL6B, HTRA2, NGEF, NME6, GRK1, ZFYVE26, CTSB, VPS33A, ROM1, PRRX2, WRAP73, GPRC5D, CHAF1A, EXOC3L4, NR1H3, BDKRB1, LAMC3, SLC11A1, ATOX1, TPGS1, MMP3, PLIN2, SLC66A1, LAPTM4B, ADGRA1, OXTR, SCARB2, RNF183, INPP5D, SPSB3, CALR3, SART3, AMDHD2, RENBP, AHSA1, TALDO1, USP20, BAX, TBCB, ATP1A1, S100A4, GSR, DNAJA4, BBLN, MOCS3, MEP1A, SPG7, CRACR2B, PINK1, MARK1, NDUFS2, NAPRT, TMEM132A, SLC48A1, LAMP1, SNRNP25, BRI3, SNRNP35, RNH1, ASTN2, OIT3, CXCL1, GPS1, SAYSD1, ITGB5, CHPF2, FOLR1, ATOH8, ALAS1, GSS, SLC39A11, PDE2A, MARCHF10, GSTA5, HEXB, NME3, MYDGF, ANGPTL4, MMRN2, ABCB6, DEDD2, ALPI, ARHGAP45, ALOXE3, NEDD8, CAD, GRHL2, GNMT, MSMP, ATP6V1F, CLDN15, TONSL, HMOX1, TMEM208, PARVB, SLC4A8, GLDC, TMEM179, GSTA2, TSFM, SLC25A20, PTGES, SVOP, CFAP74, NDUFB9, MMD, CYP1A1, ATP13A2, CST3, ABI3, DUSP9, CDCA5, TCN2, CTNS, AARS2, TMEM120A, TMEM158, RAMP3, GJB4, MRPL11, COQ7, CTSL, MAB21L3, NIPAL3, ATP8A2, PRAM1, POLR2A, TFPT, ATG101, CCT7, RPL7L1, ABCC2, PHOSPHO1, EIPR1, VPS16, NQO1, DGAT2, NUDT15, POLR1C, RMI2, PSMB5, PLIN4, PARVG, SLC1A2, LAMTOR4, GSTA1, PEX16, LGR6, RPA2, TIMM22, REX1BD, DCTPP1, FMC1, AQP8, DGCR6, NFATC2IP, TMED1, AGRP, ATP5MC3, KRT14, ADORA2B, CDC45, CBR1, ABHD8, ALKBH7, RMND5B, PECAM1, GSTA4, ABCC4, DNAJC12, ARHGEF10L
